Paper: PMC11101467
Gene lists read by software from the paper's tables and supplementary files (Rummagene). Names were converted to human gene symbols, whatever the organism studied; row order is not kept.

Column: 41598_2024_Article_62039.nxml-Table_2-Gene_symbol
Genes (20): AKR1B1 ALB C1RL C6 CBR1 CFB CFHR3 CP CRYBB2 CRYGC CRYGS CST2 CST4 HSPG2 KRT6B PI16 PYGB SPP1 STATH TUBB4B

Column: 41598_2024_Article_62039.nxml-Table_3-Gene_symbol
Genes (23): AHSG AMBP APOE B2M B4GAT1 C4A C4B C4BPA CA1 CA3 CLU CPN1 FGG GC GSN HBA1 HBA2 HBB HBD LRRC15 NCAM1 SAA2 SERPINA1
